Source: Rummagene, which extracts columns of genes from supplementary tables. Genes are given as human symbols even where the study used another organism, and not in the table's order.

Genes (584): ABCB1, ABHD14B, ABI1, ACAT2, ACE, ACE2, ACO1, ACP2, ACSL4, ACTBL2, ACTN4, ACTR3, ACY1, ADAM9, ADH1C, ADH5, ADIRF, AGRN, AHCY, AIDA, AKR1A1, AKR1B1, AKR1C3, AKR7A2, ALDH1A1, ALDH3B1, ALDOA, ALDOB, ALDOC, ALPI, AMBP, ANKFY1, ANPEP, ANXA1, ANXA10, ANXA11, ANXA2, ANXA3, ANXA4, ANXA5, ANXA6, ANXA7, APOA1, APOD, APPL1, APPL2, APRT, AQP1, AQP2, AQP7, ARF3, ARF6, ARHGAP1, ARHGAP18, ARHGDIA, ARHGDIB, ARL13B, ARL15, ARL3, ARRDC1, ASAH1, ASS1, ATIC, ATP12A, ATP1A1, ATP1B1, ATP6V0A4, ATP6V1A, ATP6V1B1, ATP6V1B2, ATP6V1D, ATP6V1E1, ATP6V1H, ATRN, AZGP1, BAIAP2L1, BASP1, BBOX1, BCAM, BCAS1, BDH2, BHMT, BKGD, BLVRB, BROX, BST1, C11orf52, C1orf116, CA2, CA4, CAB39, CACNA2D1, CACNA2D2, CALB1, CALM1, CAP1, CAPG, CAPN1, CAPN5, CAPN6, CAPN7, CAPNS1, CAPS, CAPZA1, CAPZA2, CAPZB, CAT, CBR1, CC2D1A, CCM2, CCT3, CCT7, CCT8, CD2AP, CD55, CD59, CD81, CD9, CDC37, CDC42, CDC42SE2, CDHR5, CEACAM1, CFL1, CHMP1A, CHMP1B, CHMP2A, CHMP2B, CHMP3, CHMP4A, CHMP4B, CHMP4C, CHMP5, CHMP6, CHP1, CIB1, CKB, CLIC1, CLIC3, CLIC6, CLU, CMBL, CMPK1, CNDP2, CNP, COMT, CORO1B, CPM, CPNE1, CPNE2, CPNE3, CPNE5, CPNE8, CR1, CRABP2, CRB2, CRIP2, CRK, CRYAB, CRYL1, CRYZ, CSPP1, CSTB, CTTN, CUBN, CUTA, CYBRD1, CYFIP2, CYS1, DBI, DBNL, DCXR, DDAH1, DDAH2, DDT, DMBT1, DNAJA1, DPEP1, DPH5, DPP3, DPP4, DSG1, DSTN, EEF1A1, EEF2, EFNB1, EGF, EHD1, EHD3, EHD4, EIF5A, EIF6, ENO1, ENPEP, ENPP6, EPN1, EPS8, EPS8L1, EPS8L2, ESD, EVPL, EZR, FABP3, FAM151A, FASN, FBP1, FCGBP, FLOT1, FLOT2, FOLR1, FRK, FTL, GALM, GALNS, GAMT, GAPDH, GCA, GDI1, GDI2, GGACT, GGT1, GLIPR2, GLO1, GLOD4, GLRX, GNA11, GNA13, GNA14, GNAI1, GNAI2, GNAI3, GNAQ, GNAS, GNB1, GNB2, GNB4, GNG12, GNG5, GOT1, GP2, GPD1, GPD1L, GPI, GPRC5A, GPRC5B, GPRC5C, GPX4, GRB7, GRHPR, GSR, GSTA2, GSTO1, GSTP1, HEBP1, HEBP2, HINT1, HLA-DMA, HLA-DMB, HNMT, HPGD, HPN, HSP90AB1, HSPA2, HSPA4, HSPA8, HSPB1, IDH1, IQGAP1, IST1, ITCH, ITGA3, ITGAV, ITGB1, ITGB5, ITM2B, KCTD12, KIF12, KIF3A, KIF3B, KIF5B, KIFAP3, KLK1, KLK3, KRAS, KRIT1, KRT6B, LAMP1, LAMP2, LAMTOR1, LASP1, LCK, LCP1, LDHA, LDHB, LGALS3, LGALS3BP, LIN7C, LRP2, LRRC47, LRRC57, LRRK2, LYN, LYPLA1, MARCKS, MDH1, MEGF8, MELTF, MGAM, MIF, MITD1, MME, MPI, MPST, MRGPRF, MSN, MT1G, MUC1, MUC13, MUC6, MVB12A, MVB12B, MYH9, MYL6, MYO1B, MYO1C, MYO1D, NAPG, NAPSA, NCKAP1, NDRG1, NEDD4L, NHERF1, NHERF2, NIT2, NME1, NPEPPS, NPHS2, NQO2, NRAS, NUBP2, NUDCD2, OLA1, OLFM4, OTUB1, OXSR1, P2RX4, PACSIN2, PACSIN3, PAFAH1B2, PAFAH1B3, PAK4, PALS1, PARD3B, PARD6B, PARK7, PCBP1, PCDHGB4, PCK1, PCMT1, PDCD10, PDCD6, PDCD6IP, PDE8A, PDXK, PDZK1, PEBP1, PEF1, PEPD, PFN1, PGAM1, PGK1, PGLS, PIP, PKD2, PKHD1, PKM, PLCB3, PLCD1, PLCG2, PLS1, PLSCR1, PNP, PODXL, PPIA, PPL, PPP1CA, PPP1R21, PPP1R7, PPP2R1A, PRDX1, PRDX2, PRDX5, PRDX6, PRKAR2A, PRKCD, PROM1, PROM2, PRSS8, PSCA, PSMD9, PTPN11, PTPN13, PTPN23, PTPRJ, PTPRO, PTTG1IP, QDPR, RAB11B, RAB11FIP2, RAB11FIP5, RAB13, RAB14, RAB17, RAB1A, RAB21, RAB27B, RAB34, RAB35, RAB5A, RAB5B, RAB5C, RAB7A, RAB8A, RAB8B, RAC1, RALA, RALB, RAP1A, RAP1B, RAP2B, RAPGEF3, RDX, REPS2, RHCG, RHOA, RHOB, RHOG, RNH1, RP2, RPE, RPLP1, RRAS, RRAS2, S100A11, S100A14, S100A4, S100A6, S100P, SCIN, SDCBP, SDCBP2, SDSL, SELENBP1, SEMG1, SEMG2, SERINC5, SERPINA1, SERPINA5, SH3BGRL, SH3BGRL3, SH3BP4, SH3GL1, SHANK2, SHMT1, SLC12A1, SLC12A3, SLC1A1, SLC1A5, SLC22A8, SLC26A4, SLC2A5, SLC3A1, SLC3A2, SLC44A2, SLC44A4, SLC47A1, SLC5A2, SLC6A19, SLCO4C1, SLK, SMIM22, SMIM24, SMIM5, SMO, SMPDL3B, SNAP23, SNCG, SNF8, SNX12, SNX18, SOD1, SORD, SPAST, SPINT1, SPINT2, SPP1, SRC, SRI, ST13, STAMBP, STK11, STK24, STOM, STRADB, STX3, STX7, STXBP1, STXBP2, SUSD2, SVIP, SYTL2, TAGLN2, TAOK1, TBC1D10A, TF, THY1, TKT, TMBIM1, TMC5, TMPRSS2, TOLLIP, TOM1, TOM1L1, TOM1L2, TPI1, TPM3, TPP1, TREH, TRIM47, TRIOBP, TRPV5, TSG101, TSPAN1, TSPAN4, TUBA1B, TUBA4A, TUBB, TUBB4B, TXN, TXNDC17, TXNRD1, UBA1, UBE2D3, UBTD1, UBXN6, UCHL1, UCHL3, UEVLD, UGDH, ULK3, UMOD, UPK1A, UPK2, UPK3A, USP14, USP5, VASN, VAT1, VCL, VCP, VPS13C, VPS25, VPS28, VPS36, VPS37B, VPS37C, VPS37D, VPS4A, VPS4B, VTA1, VTN, WASF2, WASL, WDR1, XPNPEP2, YES1, YWHAB, YWHAE, YWHAG, YWHAH, YWHAQ, YWHAZ, ZDHHC1, ZNRF2
Column: JEV2-10-e12026-s010.xlsx-Comparisson_to_Oeyen-Dhondt_OL-Gene_Oeyen_Dondt_OL
Caption: Supplementary information Table S1  Click here for additional data file

Genes (1495): A1BG, A2M, A2ML1, AARS1, ABCB1, ABCE1, ABHD14B, ABI1, ACAA2, ACADM, ACAT1, ACAT2, ACE, ACE2, ACO2, ACP2, ACP3, ACSL1, ACTC1, ACTG1, ACTN1, ACTN4, ACTR1A, ACTR2, ACTR3, ACY1, ADAM10, ADAM9, ADGRG1, ADH1B, ADH5, ADH6, ADSL, ADSS2, AFM, AGL, AGO2, AGRN, AGT, AHCY, AHCYL1, AHNAK, AHSG, AIFM1, AIMP1, AIMP2, AK1, AKR1A1, AKR1B1, AKR1B10, AKR1C1, AKR1C2, AKR1C3, AKR1D1, AKR7A2, AKR7A3, ALAD, ALB, ALDH16A1, ALDH1A1, ALDH1L1, ALDH2, ALDH3B1, ALDH4A1, ALDH6A1, ALDH7A1, ALDH8A1, ALDH9A1, ALDOA, ALDOB, ALPL, AMBP, AMN, AMY2A, ANG, ANGPTL2, ANGPTL6, ANK1, ANK3, ANO6, ANPEP, ANTXR1, ANXA1, ANXA11, ANXA13, ANXA3, ANXA4, ANXA5, ANXA6, ANXA7, AOC3, AOX1, AP1B1, AP1G1, AP2A1, AP2A2, AP2M1, APCS, APEH, APLP2, APMAP, APOA1, APOA2, APOA4, APOB, APOC1, APOC2, APOC3, APOD, APOE, APOH, APOL1, APOM, APP, APPL1, APPL2, APRT, AQP1, AQP2, ARF6, ARG1, ARHGAP1, ARHGDIA, ARHGDIB, ARHGEF10L, ARL13B, ARL15, ARL3, ARL8B, ARPC1A, ARPC1B, ARPC2, ARPC3, ARPC4, ARRDC1, ARSA, ARSF, ART3, ASAH1, ASL, ASPA, ASPDH, ATIC, ATP1A1, ATP1B1, ATP2A2, ATP2B1, ATP5F1A, ATP5F1B, ATP6AP1, ATP6AP2, ATP6V0A4, ATP6V0D1, ATP6V1A, ATP6V1B2, ATP6V1C1, ATP6V1D, ATP6V1E1, ATP6V1G1, ATP6V1H, ATP8B1, ATRN, AZGP1, B2M, B3GNT2, B4GALT1, BAIAP2, BAIAP2L1, BASP1, BAX, BBOX1, BCAM, BCAP31, BDH2, BGN, BHMT, BHMT2, BID, BIN1, BKGD, BLMH, BLVRA, BLVRB, BOLA2, BPGM, BPHL, BPI, BPNT1, BRK1, BROX, BST1, BTD, C11orf52, C16orf89, C1QA, C1QB, C1QC, C1R, C1RL, C1S, C1orf116, C2, C3, C4A, C4B, C4BPB, C5, C6, C7, C8A, C8B, C8G, C9, CA1, CA12, CA2, CA4, CAB39, CAD, CALB1, CALR, CAMK2D, CAMP, CAND1, CANX, CAP1, CAPG, CAPN1, CAPN5, CAPN7, CAPNS1, CAPZA1, CAPZA2, CAT, CBR1, CC2D1A, CCT2, CCT3, CCT4, CCT5, CCT6A, CCT7, CCT8, CD14, CD151, CD177, CD2AP, CD300LG, CD44, CD55, CD59, CD5L, CD81, CDC37, CDC42, CDC42BPB, CDH1, CDH11, CDH13, CDH15, CDH16, CDH5, CDH6, CDHR2, CDK5, CEL, CEMIP2, CETP, CFB, CFD, CFH, CFHR1, CFHR2, CFHR5, CFI, CFL1, CFP, CHMP1A, CHMP1B, CHMP2A, CHMP2B, CHMP3, CHMP4A, CHMP4B, CHMP4C, CHMP5, CHMP6, CHP1, CILP2, CKB, CKM, CLCN5, CLCN7, CLDN10, CLDN2, CLEC3B, CLIC1, CLIC3, CLIC4, CLIC6, CLMP, CLN5, CLTA, CLTC, CLTRN, CLU, CMBL, CNDP1, CNDP2, CNP, CNTN1, COASY, COBLL1, COL14A1, COL15A1, COL18A1, COL1A2, COL4A1, COL4A2, COL6A1, COL6A2, COL6A3, COLEC11, COMP, COMT, COPA, COPB1, COPB2, CORO1A, CORO1C, COTL1, COX5A, CP, CPB2, CPE, CPM, CPN1, CPN2, CPNE1, CPNE3, CPNE8, CPQ, CR1, CRABP2, CRB2, CRHBP, CRIM1, CRIP2, CRNN, CRP, CRTAC1, CRYAB, CRYL1, CRYM, CRYZ, CS, CSE1L, CSF1, CSNK1A1, CSPG4, CST3, CST6, CSTB, CTNNA1, CTNNB1, CTSB, CTSD, CTSG, CTSH, CTSL, CTSZ, CUBN, CUL1, CUL3, CXCL12, CYB5A, CYB5R3, CYBB, CYBRD1, CYFIP1, CZIB, DAB2, DAG1, DARS1, DBNL, DCN, DCTN1, DCTN2, DCXR, DDAH1, DDAH2, DDB1, DDC, DDR1, DDX1, DDX17, DDX3X, DEFA3, DEFB1, DERA, DHRS2, DHX15, DHX9, DIAPH1, DLD, DMBT1, DNAJA1, DNAJA2, DNASE1, DNM2, DNPEP, DNPH1, DOP1B, DPEP1, DPP4, DPP7, DPT, DPYS, DPYSL2, DSC2, DSG1, DSG2, DSG3, DSTN, DUSP23, DYNC1H1, DYNC1I2, ECH1, ECM1, EEF1D, EEF1G, EEF2, EFEMP1, EFEMP2, EFNA1, EFNB1, EGF, EHD1, EHD4, EHHADH, EIF2S1, EIF3B, EIF3C, EIF3E, EIF3F, EIF3I, EIF3L, EIF4A1, EIF6, ELOC, EML2, ENDOD1, ENG, ENO1, ENOPH1, ENPP2, ENPP3, ENPP6, ENTPD3, ENTPD5, EPB41, EPB41L1, EPCAM, EPHA1, EPHA7, EPHB4, EPHB6, EPHX2, EPPK1, EPRS1, EPS8, EPS8L1, EPS8L2, ERLIN2, ERP44, ESD, EVPL, F10, F11, F11R, F13A1, F2, F5, F7, F9, FABP1, FABP3, FABP4, FABP5, FAH, FAM151A, FAM3C, FARSB, FASN, FAT4, FBLN1, FBLN2, FBLN5, FBLN7, FBP1, FCGBP, FCGR3A, FCN2, FCN3, FCSK, FDPS, FERMT3, FGA, FGB, FGG, FGL2, FHL1, FKBP4, FLG, FLII, FLNA, FLOT1, FLOT2, FN1, FN3K, FN3KRP, FOLH1, FOLR1, FREM2, FRK, FSCN1, FTCD, FTH1, FUCA1, FUCA2, G6PD, GAA, GALC, GALE, GALK1, GALM, GALNT18, GALNT7, GAMT, GANAB, GAPDH, GART, GAS6, GATM, GBE1, GC, GCA, GCLC, GCN1, GDA, GDF15, GDI1, GDI2, GDPD3, GFPT1, GFUS, GGACT, GGH, GIPC1, GIPC2, GLA, GLB1, GLG1, GLIPR2, GLMP, GLO1, GLOD4, GLRX, GLUL, GM2A, GMDS, GMFG, GMPPA, GMPPB, GMPR2, GNA11, GNA13, GNAI1, GNAI3, GNAQ, GNAS, GNB1, GNB2, GNG12, GNG5, GNPDA1, GOT1, GOT2, GP2, GP5, GPC1, GPC3, GPC4, GPD1, GPD1L, GPI, GPLD1, GPR180, GPRC5A, GPRC5B, GPRC5C, GPS1, GPT, GPX1, GPX3, GPX4, GRB2, GRHPR, GRN, GSN, GSPT1, GSR, GSS, GSTA1, GSTA2, GSTK1, GSTM1, GSTM3, GSTO1, GSTP1, GSTT1, GUCA2A, GUSB, GYG1, GYS1, H1-0, H1-4, H1-5, H2AC20, H2AC6, H2BC21, H2BC5, H3-7, HAAO, HABP2, HADHA, HADHB, HAGH, HAMP, HBA1, HBB, HBD, HBG2, HDAC6, HDHD3, HEBP1, HEXA, HEXB, HGD, HGS, HIBCH, HINT1, HK1, HK3, HLA-A, HLA-B, HLA-DMB, HLA-DRB1, HMCN1, HNMT, HNRNPA2B1, HNRNPA3, HNRNPD, HNRNPH1, HNRNPK, HNRNPL, HP, HP1BP3, HPD, HPGD, HPN, HPR, HPX, HRNR, HSP90AA1, HSP90AB1, HSPA1A, HSPA2, HSPA4, HSPA5, HSPA8, HSPA9, HSPB1, HSPD1, HSPG2, HSPH1, HUWE1, HYAL1, IDH1, IDH2, IGF2, IGF2R, IGFALS, IGFBP2, IGFBP3, IGFBP4, IGFBP7, IGSF8, ILF3, ILK, IMPDH2, IPO5, IQGAP1, ISLR, IST1, ITCH, ITGA2B, ITGA3, ITGA6, ITGAM, ITGAV, ITGB1, ITGB2, ITGB3, ITIH1, ITIH2, ITIH3, ITIH4, ITLN1, ITM2B, JCHAIN, JUP, KCNJ1, KHK, KIF12, KIF5B, KIRREL1, KL, KLKB1, KNG1, KPNB1, KRT1, KRT10, KRT13, KRT14, KRT16, KRT18, KRT2, KRT4, KRT5, KRT6A, KRT7, KRT8, KRT9, LAMA5, LAMB1, LAMB2, LAMC1, LAMP1, LAMP2, LAMTOR1, LAMTOR5, LANCL1, LAP3, LASP1, LBP, LCAT, LCN2, LDHA, LDHB, LGALS1, LGALS3, LGALS3BP, LGALS7, LGALS9, LIN7C, LMAN1, LMAN2, LMBRD1, LMNA, LPA, LPL, LRBA, LRG1, LRP1, LRP2, LRRC15, LRRC47, LRRC57, LSM11, LSR, LTA4H, LTBP1, LTBP2, LTF, LUM, LY6D, LYN, LYNX1, LYPLA1, LYPLA2, LYZ, MACROH2A1, MACROH2A2, MAN1A1, MAN1C1, MAN2A1, MAPK1, MASP1, MASP2, MAT2A, MAT2B, MB, MBTPS1, MDH1, MDH2, MEGF8, MELTF, MGAM, MGAT1, MGAT5, MIF, MINPP1, MITD1, MLEC, MME, MMP7, MMP9, MMRN2, MNDA, MOB1A, MPI, MPO, MPST, MRI1, MSLN, MSN, MSRA, MT1G, MTAP, MTHFD1, MUC1, MUC13, MUC4, MUC5AC, MVB12A, MVP, MXRA5, MXRA8, MYDGF, MYH10, MYH14, MYH9, MYL6, MYO1B, MYO1C, MYO6, MYOC, MYOF, NAGA, NAGK, NAGLU, NAMPT, NANS, NAP1L4, NAPA, NAPG, NAPRT, NAPSA, NARS1, NAXE, NCCRP1, NCKAP1, NDRG1, NDRG2, NECTIN2, NECTIN4, NEU1, NHERF1, NHERF2, NIBAN1, NIBAN2, NID1, NIT1, NIT2, NONO, NPC1, NPEPPS, NPHS1, NPHS2, NPM1, NPNT, NRAS, NSF, NT5C, NT5E, NUCB1, NUCLEOLIN, NUTF2, OAF, OGN, OLFM4, OPLAH, ORM1, ORM2, OSBP, P2RX4, P4HB, PA2G4, PABPC1, PACSIN2, PACSIN3, PAFAH1B1, PAFAH1B3, PAH, PAICS, PAK2, PAK4, PALS1, PAM, PAPPA2, PARD6B, PARK7, PARP4, PATJ, PBLD, PCBD1, PCBP1, PCBP2, PCDH1, PCDH12, PCDHGC3, PCK1, PCK2, PCMT1, PCOLCE, PCYOX1, PCYT2, PDCD10, PDCD6, PDCD6IP, PDIA3, PDIA6, PDLIM1, PDXK, PDXP, PDZK1, PDZK1IP1, PEBP1, PEF1, PEPD, PFKL, PFKM, PFKP, PFN1, PFN2, PGA3, PGAM1, PGAP6, PGC, PGD, PGK1, PGLS, PGLYRP1, PGLYRP2, PGM1, PGM2, PGP, PHB1, PI16, PIGR, PIP, PITHD1, PITPNA, PKD2, PKHD1, PKLR, PLA2G15, PLAU, PLBD2, PLCD1, PLCG2, PLD3, PLEC, PLEKHB2, PLG, PLIN3, PLOD1, PLOD3, PLS1, PLS3, PLSCR1, PLTP, PLXNB2, PNP, PNPO, PODXL, POMGNT1, PON1, PPA1, PPIA, PPIB, PPL, PPP1CA, PPP1CB, PPP1R7, PPP2CA, PPP2R1A, PPP2R2A, PPT1, PRCP, PRDX1, PRDX2, PRDX5, PRDX6, PREP, PRKAR2A, PRKCA, PRKCD, PRKCSH, PRKDC, PRMT5, PROC, PROCR, PROM1, PROM2, PROS1, PROZ, PRPF19, PRPS1, PRSS8, PSAP, PSAT1, PSCA, PSMA1, PSMA2, PSMA3, PSMA4, PSMA5, PSMA6, PSMA7, PSMB1, PSMB10, PSMB2, PSMB3, PSMB4, PSMB5, PSMB6, PSMB7, PSMB8, PSMB9, PSMC1, PSMC2, PSMC3, PSMC4, PSMC5, PSMC6, PSMD1, PSMD11, PSMD12, PSMD13, PSMD14, PSMD3, PSMD5, PSMD6, PSMD7, PSME2, PSMF1, PTER, PTGDS, PTGES3, PTGFRN, PTGR1, PTPA, PTPN13, PTPN23, PTPN6, PTPRG, PTPRJ, PTPRO, PTPRS, PTTG1IP, PTX3, PVR, PYGB, PYGL, PZP, QDPR, QPCT, QPRT, QSOX1, RAB10, RAB13, RAB14, RAB18, RAB1A, RAB1B, RAB21, RAB27B, RAB29, RAB2A, RAB34, RAB35, RAB3D, RAB5A, RAB5B, RAB5C, RAB6A, RAB7A, RAB8A, RAB8B, RAC1, RAC2, RACK1, RALA, RALB, RAN, RAP1A, RAPGEF3, RARRES2, RARS1, RBBP9, RBP4, RBP5, RDX, RENBP, RETN, RGN, RHOB, RHOC, RIDA, RNASE1, RNASE2, RNASE4, RNASET2, RNH1, RNPEP, ROBO4, RP2, RPL10, RPL10A, RPL11, RPL12, RPL13, RPL13A, RPL14, RPL15, RPL17, RPL18, RPL18A, RPL19, RPL21, RPL23, RPL23A, RPL24, RPL27, RPL28, RPL29, RPL30, RPL31, RPL32, RPL34, RPL35, RPL35A, RPL36, RPL4, RPL5, RPL6, RPL7, RPL7A, RPL8, RPL9, RPN1, RPS10, RPS11, RPS12, RPS13, RPS14, RPS16, RPS18, RPS19, RPS20, RPS23, RPS24, RPS25, RPS27, RPS27A, RPS3, RPS3A, RPS4X, RPS5, RPS6, RPS6KA3, RPS7, RPS8, RPS9, RPSA, RRAS2, RTCB, RTN4, RUVBL1, RUVBL2, S100A10, S100A11, S100A12, S100A16, S100A6, S100A8, S100A9, S100P, SAA1, SAA2, SAA4, SAMM50, SCAMP2, SCAMP3, SCARB2, SCEL, SCGB1A1, SCIN, SCPEP1, SCRN1, SCRN2, SCUBE2, SDC4, SDCBP, SDCBP2, SDF4, SEC23B, SEC31A, SECTM1, SELENBP1, SELENOP, SEMA5A, SEMG1, SEMG2, SEPTIN7, SEPTIN9, SERINC1, SERPINA1, SERPINA10, SERPINA3, SERPINA4, SERPINA5, SERPINA6, SERPINA7, SERPINB1, SERPINB13, SERPINB3, SERPINB5, SERPINB6, SERPINC1, SERPIND1, SERPINF1, SERPINF2, SERPING1, SERPINI1, SFN, SFPQ, SFRP1, SGCE, SGSH, SH3BGRL3, SH3GL1, SHBG, SHMT1, SHPK, SIRPA, SLC12A1, SLC12A3, SLC13A2, SLC13A3, SLC17A3, SLC17A5, SLC1A1, SLC22A11, SLC22A12, SLC22A13, SLC22A2, SLC22A5, SLC22A6, SLC22A8, SLC23A1, SLC2A1, SLC2A2, SLC2A5, SLC34A1, SLC36A2, SLC3A1, SLC44A1, SLC44A2, SLC44A4, SLC47A1, SLC4A1, SLC4A4, SLC5A1, SLC5A10, SLC5A12, SLC5A2, SLC6A19, SLC7A8, SLCO4C1, SLITRK1, SLK, SLPI, SLURP1, SMIM24, SMIM5, SMO, SMPD1, SMPDL3B, SMS, SNAP23, SND1, SNF8, SNRNP200, SNX1, SNX12, SNX18, SNX2, SNX3, SNX5, SNX6, SNX9, SOD1, SOD3, SORD, SORL1, SORT1, SPAG9, SPARCL1, SPAST, SPINK1, SPINK5, SPINT1, SPINT2, SPON2, SPP1, SPP2, SPR, SPTA1, SPTAN1, SPTB, SPTBN1, SPTBN2, SRC, SRI, SSH3, ST14, ST3GAL6, ST6GAL1, STAMBP, STK24, STOM, STRADB, STRAP, STUB1, STX12, STX7, STXBP2, SUCLG1, SULF2, SULT1A1, SUSD2, SYTL1, TACSTD2, TAGLN2, TALDO1, TAOK3, TARS1, TBCA, TCP1, TF, TFRC, TGFBI, TGFBR3, TGM2, TGM4, THBS1, THBS4, THOP1, THY1, TIMP1, TINAGL1, TJP2, TKFC, TKT, TLN1, TM7SF3, TMED10, TMEM106B, TMEM192, TMEM63A, TMPRSS2, TMSB4X, TMT1A, TNC, TNPO1, TNXB, TOLLIP, TOM1, TOM1L1, TOM1L2, TOR1AIP2, TPI1, TPM3, TPMT, TPP1, TPP2, TPT1, TREH, TRHDE, TRIM28, TRIM47, TRPV5, TSG101, TSKU, TSN, TSPAN1, TSPAN14, TSPAN6, TSPAN9, TST, TSTD1, TTC38, TTLL12, TTR, TTYH3, TUBA1B, TUBA1C, TUBA4A, TUBB2B, TWF1, TXN, TXNDC17, TXNDC5, TXNL1, TYMP, UBA1, UBE2K, UBE2V1, UBR4, UBTD1, UCHL1, UEVLD, UGDH, UGP2, ULK3, UMOD, UPK1A, UPK1B, UPK2, UPK3A, UPK3BL1, UQCRC2, USO1, USP5, USP9X, VAMP3, VAMP8, VARS1, VASN, VASP, VAT1, VCAM1, VCL, VCP, VDAC1, VDAC2, VGF, VIL1, VIM, VMO1, VNN1, VNN2, VPS26A, VPS28, VPS29, VPS36, VPS37B, VPS37C, VPS37D, VPS4B, VTA1, VTCN1, VTN, VWA1, VWF, WARS1, WASF2, WDR1, WFDC2, XPNPEP2, XPO7, XRCC5, XRCC6, YES1, YWHAB, YWHAE, YWHAG, YWHAH, YWHAQ, YWHAZ, ZDHHC1, ZFYVE19
Column: JEV2-10-e12026-s010.xlsx-Comparisson_to_Contaminants-Genes_timepoint_A
Caption: Supplementary information Table S1  Click here for additional data file

Genes (490): ABAT, ABI3BP, ACADM, ACAN, ACAT1, ACVR1B, ADA2, ADAMDEC1, ADAMTSL1, ADAMTSL2, ADAMTSL4, ADGRL1, ADGRL2, ADIPOQ, ADM, AGMAT, AIFM1, AK2, AKAP4, ALDH2, ALDH4A1, ALDH6A1, AMY2B, ANGPTL1, ANGPTL6, ANK1, ANOS1, ANTXR1, APOL1, APOM, ARSB, ARSF, ART3, AXL, B3GNT2, B4GALT1, BAMBI, BCHE, BGN, BTLA, C16orf89, C1QTNF5, C1R, C1S, C2, C4A, C4B, C4BPB, C6, C8G, CADM1, CADM2, CADM3, CALCA, CANT1, CARMIL3, CCN1, CCN2, CCN5, CD109, CD160, CD163, CD177, CD248, CD27, CD276, CD300A, CD300E, CD300LF, CD300LG, CD33, CD7, CD84, CD93, CDH13, CDH15, CDH16, CDH17, CDH19, CDH2, CDH3, CDH5, CDH6, CDSN, CEL, CFD, CFHR1, CFHR2, CFHR4, CFI, CHGA, CHGB, CHL1, CHODL, CILP, CILP2, CLEC14A, CLEC4G, CLEC7A, CLMP, CLN5, CLPS, CNDP1, CNTFR, CNTN1, CNTNAP2, COCH, COL11A2, COL12A1, COL14A1, COL18A1, COL1A1, COL28A1, COL2A1, COL4A1, COL4A2, COL4A5, COL5A3, COL6A2, COL6A3, COMP, CPB1, CPB2, CPN1, CPN2, CPXM2, CPZ, CREB3L3, CREG1, CRISP1, CRP, CRTAC1, CRYGD, CSF1, CSF1R, CSPG4, CST6, CTSL, CTSO, CTSS, CXCL12, CYCS, CYP20A1, DCHS1, DDR2, DKK3, DLK1, DNASE2, DNER, DPT, DSC2, ECH1, ECHS1, EDA2R, EDN3, EFCAB14, EFEMP2, EFNA1, ELFN1, EMC10, EMCN, ENG, ENPP2, EPB42, EPHA1, EPHA7, EPHB3, EPHB4, EPHB6, EXTL2, F11, F12, F13B, F5, FABP7, FAM3B, FAM3C, FAT4, FBLN1, FBLN5, FBLN7, FBN1, FCER2, FCGR3A, FCN2, FCN3, FCRL1, FGFBP2, FGFR1, FGFR2, FGL2, FLNC, FLRT2, FMOD, FOLR2, FREM2, FSHB, FUCA2, FURIN, FZD1, FZD8, GALC, GALNT18, GALNT7, GAS1, GAS6, GASK1B, GCNT2, GDPD3, GGT6, GINM1, GLG1, GM2A, GP5, GP6, GPLD1, GPR180, GPX3, GSDMA, GUCA2A, GUCA2B, HAVCR2, HBG2, HEPACAM2, HGFAC, HMCN1, HMCN2, HMGCS2, HPR, HRC, HS6ST2, HSPD1, HTRA1, HYAL1, HYOU1, ICAM2, IDH2, IDS, IDUA, IFI30, IFNAR2, IGF2, IGFALS, IGFBP2, IGFBP3, IGFBP4, IGFBP5, IGFBP6, IGFBP7, IGFLR1, IGLL5, IGLON5, IL10RB, IL13RA1, IL18BP, IL1R1, IL1R2, IL2RB, IL4R, IL6ST, INHBC, ITLN1, KAZALD1, KCP, KLKB1, KLRK1, KREMEN1, KRT2, L1CAM, LAIR2, LAMA2, LAMA3, LAMA4, LAMA5, LAMB1, LAMB2, LAYN, LBP, LCAT, LDLR, LEAP2, LILRA5, LILRB4, LRP1, LRRC15, LRRC19, LRRC25, LRRN4, LSAMP, LTBP1, LTBP2, LTBP3, LTBP4, LUM, LY6H, LY75, LYNX1, LYPD3, LYPD6B, MADCAM1, MAN1C1, MAN2A1, MAN2A2, MAN2B2, MANBA, MASP1, MATN4, MBTPS1, MCAM, MDH2, MEPE, MGAT1, MGAT5, MIA3, MINPP1, MMP2, MMP7, MMRN1, MPZL1, MXRA5, MYOC, NAGA, NBL1, NCAM2, NCR3LG1, NECTIN1, NECTIN3, NECTIN4, NEGR1, NEO1, NEU1, NGFR, NHLRC3, NPY, NRP1, NRXN1, NRXN3, NTM, NUDT1, OAF, OGFOD3, OGN, OIT3, OLR1, OMD, OPCML, OSCAR, PAEP, PAM, PATE4, PCDH1, PCDH12, PCOLCE, PCOLCE2, PCSK1N, PCYOX1, PDCD1, PDGFA, PDGFRA, PEAR1, PECAM1, PENK, PGA3, PGC, PGLYRP2, PI3, PILRA, PLA2G15, PLAT, PLAUR, PLBD2, PLOD3, PLXDC1, PLXDC2, PLXND1, PNPLA8, PPIC, PPT2, PRAP1, PRDX3, PRG2, PRG4, PRKCSH, PRND, PTGR1, PTPRG, PTPRK, PXDN, QPCT, QSOX1, RARRES1, RARRES2, RBP4, RECK, RNASE6, RNASET2, RNF13, RNF149, RNF167, ROBO4, ROR1, ROR2, RTN4R, RTN4RL1, RTN4RL2, RYR2, SAMM50, SCARF2, SCG2, SCGB1A1, SCGB3A1, SCUBE1, SCUBE2, SDF4, SDK1, SDK2, SECTM1, SELENOP, SELL, SERPINA4, SERPINB10, SERPINI1, SEZ6L2, SFRP1, SFRP4, SHISA7, SIL1, SIRPB2, SLC25A3, SLC38A10, SLITRK1, SLPI, SLURP1, SMPDL3A, SMR3B, SORL1, SPARCL1, SPINK1, SPINK2, SPINK5, SPOCK1, SPOCK2, SPOCK3, SPP2, SPRR1B, SPTA1, SPTB, ST14, ST6GAL1, STAB2, STC1, SULF2, SUSD5, SYNE1, TCAP, TENM2, TFF1, TFPI, TFPI2, TGFBR1, TGFBR2, THBD, THBS1, TIMP2, TIMP4, TINAGL1, TMEFF2, TMEM132A, TNC, TNFRSF11A, TNFRSF12A, TNFRSF14, TNFRSF19, TNFRSF1A, TNXB, TP53BP1, TRHDE, TTN, TWSG1, TXNDC5, VCAM1, VDAC3, VGF, VSIG2, VSIG4, VWA1, VWF, XYLT1, YIPF3, ZNF415
Column: JEV2-10-e12026-s010.xlsx-Comparisson_to_Contaminants-Genes_Contaminants
Caption: Supplementary information Table S1  Click here for additional data file

Paper: PMC7710132 (part 2 of 2)
